Paper: PMC9063233
Source: Rummagene, which extracts columns of genes from supplementary tables. Genes are given as human symbols even where the study used another organism, and not in the table's order.

Column: 12864_2022_8562_MOESM2_ESM.xlsx-Table_S2-Unnamed_1
Genes (1712): ABCF1, ABHD12, ABHD17A, ABTB1, ACAD9, ACADVL, ACAP2, ACO2, ACSL4, ACSL5, ACTB, ACTG1, ACTN4, ADAM8, ADAMTSL4, ADD1, ADD3, ADGRE1, ADGRE5, ADH5, ADHFE1, ADORA2A, ADORA2B, AFDN, AFG3L2, AGFG2, AGPAT2, AGTRAP, AHI1, AHNAK, AIMP1, AKAP13, AKAP9, AKIP1, AKIRIN2, AKNA, ALDH2, ALDOA, ALYREF, AMDHD2, AMN1, ANAPC16, ANKRD11, ANKRD12, ANP32A, ANP32E, ANTKMT, ANTXR2, ANXA1, ANXA2, ANXA5, AOPEP, APBB1IP, APEX1, APOBEC3H, APOL3, ARAF, ARAP2, ARB2A, ARFGAP3, ARGLU1, ARHGAP10, ARHGAP12, ARHGAP15, ARHGAP25, ARHGAP31, ARHGDIB, ARHGEF1, ARHGEF10L, ARHGEF2, ARHGEF3, ARID4A, ARID4B, ARID5A, ARID5B, ARL11, ARL14EP, ARL6IP1, ARL6IP4, ARL6IP5, ARPC1B, ARPC2, ARPC4, ARPC5, ARPC5L, ARRB2, ASF1B, ASH1L, ASS1, ASXL2, ATF3, ATF4, ATF7IP, ATG2A, ATG3, ATIC, ATP13A3, ATP1A1, ATP1B1, ATP2B1, ATP5F1A, ATP5F1B, ATP5F1D, ATP5F1E, ATP5MC1, ATP5MC2, ATP5ME, ATP5MG, ATP5MJ, ATP5PB, ATP5PD, ATP5PO, ATP6V0B, ATP6V0E1, ATP6V1E1, ATP6V1F, ATP6V1G1, ATRX, ATXN7L3B, B2M, B3GNT2, B3GNT5, B4GALT1, B4GALT5, BANF1, BANK1, BASP1, BATF, BATF3, BAX, BAZ1A, BBX, BCL10, BCL11A, BCL2, BCL2A1, BCL3, BCLAF1, BCOR, BDP1, BHLHE40, BID, BIN1, BIRC3, BLK, BLNK, BMP2K, BOD1L1, BPTF, BRD3, BRD7, BRD9, BRI3, BRK1, BSG, BTF3, BTG1, BTG3, BTK, BUB3, C1QBP, CAB39L, CALCOCO1, CALCOCO2, CALM1, CALM2, CAMK2D, CAMK2N1, CAMK4, CAP1, CARD19, CARD6, CARHSP1, CASP6, CAST, CBLB, CBS, CBX1, CBX5, CBX7, CCAR1, CCDC50, CCDC88A, CCDC88C, CCL2, CCL3, CCL4, CCL5, CCM2, CCND2, CCND3, CCNI, CCNL1, CCR1, CCR7, CCS, CCT2, CCT3, CCT5, CCT6A, CCT7, CD14, CD163L1, CD164, CD180, CD19, CD2, CD22, CD247, CD27, CD2AP, CD302, CD37, CD38, CD3D, CD3E, CD4, CD40, CD44, CD48, CD5, CD52, CD53, CD55, CD63, CD68, CD69, CD72, CD74, CD79A, CD79B, CD81, CD82, CD83, CD84, CD8A, CD8B, CD9, CD96, CD99, CDA, CDC123, CDC25B, CDC42, CDCA5, CDH20, CDIP1, CDK13, CDK2AP2, CDK5RAP2, CDKN1A, CDKN1B, CDV3, CEBPD, CEBPZ, CENPM, CEP170, CEP350, CEP70, CERK, CERS4, CFD, CFDP1, CFLAR, CGGBP1, CHCHD10, CHCHD2, CHD1, CHD3, CHD4, CHD6, CHD7, CHIC2, CHMP2A, CIAO2B, CISH, CITED2, CLIC1, CLIC4, CMC1, CMC2, CMIP, CMTM3, CMTM6, CMTM7, CNBP, CNN2, CNOT4, CNOT6L, CNPY3, CNTRL, COL5A1, COMMD3, COMMD7, COPS2, COPS3, COQ2, CORO1A, CORO1C, COTL1, COX14, COX4I1, COX5A, COX5B, COX6A1, COX7A2, COX7B, COX8A, CPNE1, CPNE3, CREB3L1, CREBZF, CRIP1, CRKL, CRLF3, CRYBB1, CSF1, CSGALNACT2, CSK, CSNK1A1, CSNK1G3, CSRNP1, CST3, CTNNB1, CTPS2, CTSB, CTSC, CTSD, CTSH, CTSS, CTSW, CTSZ, CUL1, CUTA, CWC27, CWF19L2, CX3CR1, CXCL16, CXCL2, CXCL3, CXCL5, CXCL8, CXCR4, CXCR5, CXCR6, CXXC5, CYB561A3, CYBA, CYBB, CYBC1, CYC1, CYCS, CYLD, CYP3A4, CYSTM1, CYTH1, CYTIP, DAGLB, DAPK1, DAPL1, DAPP1, DAZAP2, DBI, DBNL, DCAF8, DDIT3, DDIT4, DDX1, DDX10, DDX21, DDX24, DDX27, DDX31, DDX3X, DDX42, DDX46, DDX5, DDX54, DEK, DENND10, DENND2D, DENND4A, DERL3, DHPS, DHX29, DHX36, DIXDC1, DNAAF4, DNAJB1, DNAJC1, DNAJC10, DNAJC3, DNAJC8, DNASE2, DNLZ, DNM2, DNMT1, DNPH1, DOCK2, DOCK8, DOK2, DPCD, DRAP1, DTNBP1, DUSP1, DUSP11, DUSP2, DUSP5, DUSP6, DUT, DYNC1H1, EAF2, ECE1, EEF1A1, EEF1B2, EEF1G, EEF2, EFHD2, EGLN2, EGLN3, EGR1, EHBP1, EHD1, EHD3, EID1, EIF1, EIF3A, EIF3CL, EIF3E, EIF3F, EIF3G, EIF3M, EIF4A1, EIF4A2, EIF4B, EIF4E, EIF5A, EIF5B, ELF2, ELL2, ELL3, ELOB, EMC9, EMD, EML4, EMP3, ENO1, ENPP1, EOMES, EP300, EPB41, EPN1, EPSTI1, ERAP2, ERH, ERLEC1, ERP29, ESF1, ETF1, ETS1, ETS2, ETV6, EVI2A, EVL, EXOSC6, EZH2, EZR, F2R, FAAP20, FABP5, FADS3, FAIM, FAM107B, FAM111B, FAM162A, FAM204A, FAM76A, FAM78A, FASLG, FAU, FBL, FBXL5, FBXO21, FBXW11, FCER1G, FCER2, FCGR3A, FCN1, FCRLA, FEM1C, FER, FGD2, FGD3, FKBP11, FKBP5, FLNA, FLNB, FMNL3, FMR1, FNBP1, FNDC3A, FOXO1, FRG1, FST, FTH1, FURIN, FXYD5, FXYD6, FYB1, FYN, G3BP1, GABARAP, GABARAPL1, GADD45B, GALNT1, GALNT7, GAPDH, GAS6, GATA3, GBP2, GCH1, GCLC, GCNT1, GDI1, GDI2, GFUS, GGT5, GGTA1, GIMAP4, GIMAP5, GIMAP7, GIMAP8, GKAP1, GLIPR1, GLIPR2, GMPS, GNAS, GNB2, GNG11, GNG2, GNG5, GNLY, GNPDA2, GNPTAB, GOLGA4, GOLGA7, GOLGB1, GPALPP1, GPATCH2, GPCPD1, GPI, GPM6A, GPR132, GPR146, GPR171, GPR183, GPR84, GPX1, GPX4, GRAMD1A, GRAP, GRB2, GRINA, GRK2, GRN, GUCY1B1, GUF1, GUK1, GYPC, H1-2, H1-4, H2AC6, H2AJ, H2AZ1, H3-3B, HCK, HCST, HDGFL3, HERPUD1, HHEX, HIF1A, HIVEP1, HK1, HLTF, HM13, HMGA1, HMGB1, HMGN1, HMOX2, HNRNPA1, HNRNPA2B1, HNRNPD, HNRNPH1, HNRNPR, HNRNPU, HNRNPUL1, HNRNPUL2, HOPX, HP1BP3, HPRT1, HSBP1, HSD17B10, HSH2D, HSP90AA1, HSP90AB1, HSP90B1, HSPA1A, HSPA5, HSPA8, HSPB1, HSPE1, HVCN1, ICAM1, ICOS, ID2, ID3, IDH2, IDO1, IER2, IER3, IFI27, IFI27L2, IFI30, IFI6, IFITM1, IFITM10, IFITM3, IFNAR1, IFNAR2, IFNGR1, IFRD1, IFRD2, IGF2R, IKZF1, IKZF2, IKZF3, IL10, IL10RB, IL18R1, IL18RAP, IL1A, IL1B, IL1RN, IL27RA, IL2RA, IL2RB, IL2RG, IL4R, IL6R, IL6ST, IL7R, ILKAP, INPP4B, INPP5D, IPO5, IQGAP2, IQSEC1, IRAG2, IRAK2, IRF1, IRF2, IRF5, IRF8, IRF9, ISCU, ISG15, ISG20, ITGA4, ITGA6, ITGAL, ITGB1, ITGB2, ITGB3, ITGB7, ITK, ITM2B, ITM2C, ITPR2, IVNS1ABP, JAK1, JAK2, JAML, JCHAIN, JMJD1C, JPT1, JUN, JUNB, JUND, KAT6A, KAT6B, KAT8, KDM2A, KDM5B, KDM6B, KIF22, KIF2A, KLF13, KLF6, KLHL2, KLRB1, KLRC1, KLRD1, KLRF1, KLRK1, KMT2A, KMT2C, KMT2E, KRCC1, KRR1, KRT17, L3MBTL3, LAG3, LAMP1, LAMTOR4, LAMTOR5, LAPTM4A, LAPTM5, LARS1, LAS1L, LASP1, LAT, LAT2, LBR, LCK, LCP1, LCP2, LDHA, LDLRAP1, LEF1, LEPROTL1, LFNG, LGALS1, LGALS3, LGALS9, LGMN, LILRA4, LIMD2, LITAF, LMAN1, LMBR1L, LMO2, LNPEP, LPAR6, LPCAT1, LPGAT1, LPIN2, LRRC8D, LRRFIP1, LRRFIP2, LRRK2, LSM4, LSM6, LSP1, LTB, LUC7L3, LY6E, LY75, LY86, LYN, LYST, MACF1, MACO1, MALT1, MAN1A1, MAP1LC3A, MAP2K1, MAP2K3, MAP3K8, MAPK14, MARCKS, MARCKSL1, MARK2, MARS1, MAT2B, MATR3, MBNL1, MBTPS1, MCL1, MDH2, MDM2, ME2, MED1, MED13, MED4, MEF2A, MEF2C, MEFV, METAP2, METRNL, METTL26, MEX3B, MGAT5, MGMT, MICOS13, MIDN, MIEN1, MIF4GD, MKNK1, MKNK2, MLXIP, MMP28, MOB3A, MOCS2, MOV10, MPP7, MPV17, MPV17L2, MRPL23, MRPL39, MRPL40, MRPL46, MRPL50, MRPL52, MRPL57, MRPS12, MRPS14, MRPS23, MRPS26, MRPS34, MRPS5, MRPS6, MS4A1, MS4A8, MSH6, MSN, MSRB1, MT-ATP6, MT-ND1, MT-ND2, MT-ND3, MT-ND4, MT-ND4L, MT-ND5, MT-ND6, MT2A, MTDH, MTHFS, MTPN, MTSS1, MVP, MX1, MX2, MXI1, MYADM, MYC, MYCBP, MYCBP2, MYD88, MYL12A, MYL6, MYO1E, MYO1F, N4BP1, N4BP2, N4BP2L2, NAA20, NAAA, NAB1, NABP1, NAMPT, NAP1L1, NAP1L4, NAPSA, NCALD, NCF1, NCF4, NCK1, NCOA2, NCOA3, NCOA7, NCOR1, NCR1, NCR3, NDFIP1, NDFIP2, NDUFA1, NDUFA10, NDUFA13, NDUFA3, NDUFA6, NDUFAB1, NDUFB10, NDUFB5, NDUFC2, NDUFS7, NDUFS8, NDUFV3, NECAP2, NEDD8, NEK6, NELFCD, NEMF, NFE2L2, NFKB1, NFKB2, NFKBIA, NFKBID, NFKBIZ, NHERF1, NIN, NINJ1, NIPBL, NKG7, NME1, NME2, NMI, NOC3L, NOL7, NOL8, NOP56, NOP58, NPAS2, NPM1, NRDC, NREP, NSA2, NSD3, NSRP1, NT5C, NUCB1, NUCB2, NUCKS1, NUCLEOLIN, NUDC, NUPR1, NUPR2, NUTF2, OAT, OAZ1, OGDH, ORMDL3, OSBPL8, OSGEP, OSTC, P2RX5, P2RY10, PA2G4, PABPC1, PACS1, PACSIN2, PAFAH1B3, PAICS, PAIP2, PALM2AKAP2, PARP1, PARP12, PAX5, PAXBP1, PAXX, PBXIP1, PCBD2, PCBP2, PCM1, PCMTD2, PDCD4, PDCD6IP, PDE3B, PDE4D, PDE7B, PDGFB, PDIA6, PDK1, PDXK, PEBP1, PELI1, PES1, PFDN2, PFDN4, PFDN5, PFKFB3, PFKP, PGAM1, PGK1, PGM3, PGS1, PHACTR2, PHB1, PHB2, PHC2, PHF11, PHF12, PHF20L1, PHF3, PHF5A, PHGDH, PICALM, PIK3AP1, PIK3IP1, PIK3R1, PIK3R5, PIM1, PIM3, PIP4K2A, PITPNB, PJA2, PKIB, PKIG, PKM, PLA2G7, PLAAT3, PLAU, PLAUR, PLBD2, PLCG2, PLD4, PLEC, PLEK, PLEKHA1, PLEKHF2, PLEKHO1, PLGRKT, PLIN2, PLIN3, PLP2, PLSCR2, PMEPA1, PMF1, PML, PNISR, PNN, PNP, PNRC1, POLD2, POLD3, POLE3, POLR1D, POLR2I, POLR2J, POLR2L, POMP, POU2AF1, PPA1, PPA2, PPARD, PPDPF, PPIA, PPIB, PPIF, PPIG, PPP1CA, PPP1CB, PPP1R15A, PPP1R16B, PPP1R18, PPP1R1B, PPP2R5C, PPP3CA, PRAG1, PRDM1, PRDX1, PRDX2, PRDX4, PRDX5, PRDX6, PRF1, PRKAA1, PRKACB, PRKAR1A, PRKCQ, PRKD3, PRMT1, PRP4K, PRPF40A, PRPSAP2, PRR13, PRR5, PRRC2C, PSIP1, PSMA2, PSMA3, PSMA5, PSMB6, PSMB8, PSMB9, PSMC3, PSMD4, PSME1, PSMG4, PSPC1, PSTPIP2, PTAFR, PTGER4, PTGS2, PTK2B, PTP4A2, PTPN1, PTPN18, PTPN6, PTPRC, PTPRCAP, PTPRE, PTPRF, PTTG1IP, PTX3, PUM1, PURA, PVR, PVRIG, PXDC1, PXN, QDPR, R3HDM1, R3HDM4, RAB11FIP2, RAB22A, RAB27B, RAB29, RAB32, RAB5C, RAB7A, RABAC1, RABEP2, RAC1, RAC2, RACK1, RAD23A, RAD50, RALBP1, RALGPS2, RAN, RANBP1, RANBP2, RAP1A, RAP1B, RAP1GDS1, RAP2A, RAP2B, RAPGEF1, RARA, RASA2, RASAL3, RASGEF1B, RASGRP2, RASSF1, RASSF3, RBBP6, RBM25, RBM26, RBM3, RBM38, RBMS1, RBPJ, RBX1, RCAN3, RCN2, RCSD1, REL, RELB, RENBP, RERE, RESF1, REST, RETN, RETREG1, REV3L, REXO2, RFC1, RGCC, RGS1, RGS10, RGS19, RHBDF2, RHEX, RHOD, RHOG, RHOH, RHOQ, RHOU, RIDA, RIF1, RILPL2, RIN2, RIN3, RING1, RINL, RIPK2, RNASET2, RNF10, RNF13, RNF130, RNF135, RNF144B, RNF149, RNF181, RNF187, RNF19A, RNF19B, RNF7, RNGTT, RNH1, RNMT, RNPEPL1, RNPS1, ROCK2, RPIA, RPL10, RPL10A, RPL11, RPL12, RPL13, RPL13A, RPL14, RPL15, RPL17, RPL18, RPL18A, RPL19, RPL21, RPL22L1, RPL23, RPL23A, RPL24, RPL26, RPL27, RPL27A, RPL28, RPL29, RPL3, RPL30, RPL32, RPL34, RPL35, RPL35A, RPL36, RPL36A, RPL36AL, RPL37, RPL37A, RPL38, RPL39, RPL4, RPL5, RPL6, RPL7, RPL7A, RPL8, RPL9, RPLP1, RPLP2, RPS10, RPS11, RPS12, RPS13, RPS14, RPS15, RPS15A, RPS18, RPS19, RPS2, RPS20, RPS21, RPS23, RPS24, RPS25, RPS26, RPS27, RPS27A, RPS28, RPS3, RPS3A, RPS4X, RPS4Y1, RPS5, RPS6, RPS6KA1, RPS7, RPS8, RPS9, RPSA, RSAD2, RSBN1L, RSF1, RSL1D1, RSPRY1, RSRC1, RSRC2, RTF1, RTN3, RTN4, RUBCNL, RUFY1, RUNX2, RUNX3, RWDD1, RYBP, S100A10, S100A11, S100A12, S100A13, S100A4, S100A8, S100A9, S1PR1, S1PR5, SAMHD1, SAMSN1, SAP18, SARAF, SASH3, SAT1, SATB1, SBNO2, SCAF11, SCAMP4, SCIMP, SCLY, SCML4, SCPEP1, SDC4, SDHB, SDHC, SDHD, SEC16A, SEC61B, SELENOK, SELL, SELPLG, SEMA4D, SENP7, SEPTIN1, SEPTIN11, SEPTIN6, SEPTIN9, SERBP1, SERF2, SERPINB1, SERPINB2, SERPINB6, SERPINE1, SERTAD1, SET, SETX, SF3B1, SF3B2, SFPQ, SFT2D1, SGK1, SH2B2, SH2D1A, SH3BGRL3, SH3GLB1, SHISA5, SHOC2, SIGIRR, SINHCAF, SIPA1, SIRPA, SIT1, SKAP1, SKAP2, SLA, SLA2, SLAMF6, SLAMF7, SLBP, SLC11A1, SLC1A5, SLC20A1, SLC25A19, SLC25A3, SLC25A39, SLC25A4, SLC25A5, SLC25A6, SLC2A1, SLC2A3, SLC2A6, SLC35B1, SLC37A3, SLC38A10, SLC38A2, SLC39A10, SLC39A8, SLC3A2, SLC4A4, SLC4A7, SLC66A3, SLC7A5, SLCO3A1, SLCO5A1, SLK, SLTM, SMAGP, SMAP1, SMAP2, SMARCA5, SMARCB1, SMARCC1, SMARCD1, SMARCE1, SMC2, SMC5, SMC6, SMCHD1, SMCO4, SMG1, SMIM19, SMIM3, SMS, SNRPC, SNRPD3, SNRPF, SNRPG, SNU13, SNX10, SNX2, SNX29, SNX8, SOBP, SOD1, SOD2, SORL1, SOS2, SOX4, SP110, SPCS2, SPEN, SPI1, SPIB, SPINT2, SPN, SPOCK2, SPON2, SPRY2, SPTAN1, SPTBN1, SPTLC2, SPTSSA, SQLE, SQSTM1, SREBF2, SRGN, SRPK1, SRRM1, SRSF10, SRSF11, SRSF2, SRSF4, SRSF7, SRSF9, SSB, SSBP4, SSH2, SSNA1, SSR2, SSR3, SSR4, ST13, ST3GAL4, ST6GALNAC2, ST6GALNAC4, STAT1, STAT4, STAT5A, STAT5B, STK17A, STK24, STK38, STK4, STMN1, STN1, STX11, STX12, STX2, STX7, SUB1, SUCLG2, SUDS3, SUMO2, SUPT16H, SURF6, SUSD6, SUZ12, SWAP70, SYF2, SYK, SYNGR2, SYS1, SYTL1, SYTL2, SYTL3, TACC3, TAF1D, TAF3, TAGAP, TAGLN2, TAL1, TAPBP, TARS1, TBC1D1, TBC1D2B, TBC1D4, TBC1D5, TBL1X, TBXA2R, TCEA1, TCF25, TCF3, TCF4, TCF7, TCIRG1, TCN1, TCP11L2, TESC, TEX264, TFAM, TFEB, TGFB1, TGM3, TGS1, THBS1, THOC2, THRAP3, THYN1, TIFA, TIMP2, TIPARP, TKT, TLE4, TLE5, TMA7, TMBIM1, TMBIM4, TMBIM6, TMC6, TMED3, TMED4, TMEM126A, TMEM131L, TMEM14C, TMEM156, TMEM204, TMEM243, TMEM256, TMEM263, TMEM41B, TMEM86A, TMIGD2, TMSB10, TMSB4X, TNFAIP3, TNFRSF10D, TNFRSF13C, TNFRSF18, TNFRSF1A, TNFRSF1B, TNFRSF21, TNFRSF25, TNFSF10, TNFSF14, TNFSF8, TNIP1, TNIP2, TNRC6A, TNRC6B, TOB1, TOB2, TOLLIP, TOMM40, TOMM7, TOP2B, TOR1A, TOR1B, TOR3A, TP53INP1, TPI1, TPM1, TPM3, TPM4, TPRKB, TPT1, TRABD, TRAF1, TRAF3, TRAF3IP3, TRAF4, TRAPPC10, TRAPPC5, TRAT1, TREM1, TREX1, TRIB1, TRIM25, TRMT112, TRMT2A, TSPAN13, TSPAN3, TSPAN4, TSPAN5, TSPO, TTC1, TTC21B, TTLL1, TUBB4B, TUT4, TUT7, TWF2, TXK, TXLNG, TXN, TXNDC5, TXNIP, TXNRD1, TYROBP, U2SURP, UAP1, UBA52, UBALD1, UBAP1, UBC, UBD, UBE2A, UBE2D2, UBE2D3, UBE2L3, UBE2V1, UBLCP1, UBR5, UBR7, UBTF, UCP2, UGCG, UGP2, UNC119, UNC93B1, UPF2, UPP1, UQCC2, UQCR10, UQCR11, UQCRB, USF2, USP1, USP12, USP18, USP6NL, USP9X, UTP14A, UTRN, UVRAG, UXT, VAC14, VAMP2, VAMP5, VAMP8, VASP, VAV1, VAV3, VDAC2, VEGFA, VEGFB, VIM, VMP1, VPREB3, VPS13C, VPS29, VPS37B, VPS4B, VRK1, VSTM2L, WARS1, WBP11, WDFY4, WDR1, WDR74, WDR77, WNK1, WSB1, WTAP, WWP1, XTBD1, YBX1, YBX3, YJEFN3, YPEL3, YTHDC2, YWHAB, YWHAE, YWHAQ, YY1, ZAP70, ZBTB1, ZBTB11, ZBTB16, ZBTB32, ZBTB4, ZBTB7A, ZC3H10, ZC3H14, ZC3H15, ZC3H18, ZCCHC7, ZEB2, ZFAND6, ZFP36, ZFP36L1, ZFP36L2, ZFX, ZMYND11, ZNF106, ZNF292, ZNF296, ZNF326, ZNF365, ZNF462, ZNF609, ZNF644, ZNF706, ZNF800, ZNHIT6, ZNRF1, ZYX

Column: 12864_2022_8562_MOESM2_ESM.xlsx-Table_S6-Table_S6_The_summary_information_of_TF_identified_by_SCENIC
Genes (29): ATF3, BATF, CEBPB, CEBPD, EGR1, ENO1, EOMES, ETS1, ETS2, IKZF2, IRF5, IRF7, IRF9, JUNB, JUND, KLF2, KLF6, MEF2C, NFKB1, NFKB2, POU2AF1, REL, RELB, RUNX3, SPI1, SPIB, STAT1, TBX21, TF

Column: 12864_2022_8562_MOESM2_ESM.xlsx-Table_S6-Unnamed_1
Genes (969): ABCC1, ABHD2, ABI3, ABR, ABTB2, ACSL4, ACSL5, ACTN4, ACTR6, ADAM17, ADAMTSL4, ADAR, ADIPOR1, AFF1, AFF3, AGAP2, AGPAT2, AGPAT3, AGPAT4, AGTRAP, AHNAK, AIDA, AIFM1, AKAP11, AKAP5, AKAP7, AKIRIN2, AKT3, ALAS1, ALCAM, ALDH2, ALDOA, ALKBH1, ANKH, ANO10, ANXA1, ANXA2, ANXA5, ANXA6, AP1S2, AP2S1, AP4S1, APC, ARF4, ARFRP1, ARHGAP1, ARHGAP15, ARHGAP25, ARHGAP27, ARHGAP30, ARHGEF1, ARHGEF10L, ARHGEF2, ARHGEF3, ARHGEF7, ARID1B, ARID3A, ARID5A, ARID5B, ARPC1B, ARPC5L, ARRB2, ARRDC4, ASF1B, ASS1, ATAD1, ATF3, ATF6, ATG16L1, ATG2A, ATG4D, ATP11B, ATP13A2, ATP13A3, ATP1A1, ATP1B1, ATP8B2, ATXN7L1, AXIN2, B3GNT2, B3GNT5, B4GALT5, BACH1, BANK1, BATF, BAZ1A, BAZ2A, BCL11A, BCL11B, BCL2A1, BCL2L1, BCL2L11, BCL2L15, BCL3, BCL6, BCL9L, BCOR, BFAR, BHLHE40, BHLHE41, BIRC3, BLNK, BMAL1, BMP2K, BRD2, BTG1, BTG3, BTK, C5AR1, CAB39L, CALM1, CAMK2D, CAMK2N1, CAMK4, CAMKK2, CANT1, CAPG, CAPN1, CAPN2, CARD11, CARD9, CARS2, CASP4, CASP8, CBLB, CCDC50, CCDC88C, CCL5, CCL8, CCM2, CCNL1, CCRL2, CD14, CD164, CD180, CD19, CD22, CD247, CD274, CD300A, CD302, CD36, CD37, CD4, CD40, CD44, CD53, CD63, CD69, CD74, CD79A, CD79B, CD81, CD83, CD96, CDA, CDC25B, CDC42EP3, CDC7, CDH20, CDK17, CDKN1A, CDKN2AIP, CEBPB, CENPM, CEP350, CHD1, CHD3, CHST11, CIITA, CISH, CITED2, CKB, CLCN3, CLIC4, CMC1, CMIP, CMTM7, CMTM8, CNN3, CNOT6L, COMMD7, COQ10B, CORO1C, CORO2A, CPT1A, CR2, CREB1, CREB3, CREB3L1, CREBZF, CREM, CRIM1, CRKL, CSF3, CSF3R, CSGALNACT1, CSNK1A1, CSNK1D, CSNK1G2, CSRNP1, CSRP1, CTNNA1, CTNNBIP1, CTSB, CTSD, CTSH, CTSW, CTSZ, CXCL10, CXCR1, CXCR5, CXXC5, CYBA, CYBB, CYRIA, CYTH1, CYTH4, DAPP1, DAXX, DBNDD2, DDIT4, DDX3X, DECR1, DENND2D, DENND4A, DENND5A, DGKA, DGKD, DGKZ, DHRS3, DHRS9, DHX58, DIDO1, DIXDC1, DMXL2, DNAJB1, DNASE2, DNM2, DNMT1, DOCK11, DOK2, DOK3, DRAM1, DTX3L, DUSP5, DUSP6, DUSP7, DYNC1H1, ECE1, EEIG1, EGR1, EHBP1L1, EHD1, EHD3, EIF1, EIF2AK2, ELL, ELL2, ELMO2, EMP3, EOMES, EPB41, EPB41L2, EPHX4, EPSTI1, ERAP2, ERF, ERP29, ESYT1, ESYT2, ETF1, ETS1, ETS2, EVI5, EXOC6, EZH2, F3, FADS3, FAM107B, FAM111B, FAM117A, FAM53B, FAM78A, FAS, FBRSL1, FCER1G, FCER2, FCGR2B, FCHSD2, FCRLA, FEM1C, FGD2, FGD3, FGR, FHL2, FHL3, FKBP5, FLI1, FLNA, FLT1, FMNL3, FOS, FOSL2, FOXN3, FOXP4, FRYL, FSCN1, FTH1, FUCA2, FUNDC1, FURIN, FYN, FZR1, GADD45B, GADD45G, GALNT7, GATA3, GBE1, GBP2, GBP4, GBP5, GCLC, GCNT2, GGT5, GIMAP4, GIMAP5, GLIPR2, GLUL, GNA13, GNG2, GNL1, GOLGA2, GPBP1, GPR132, GPR174, GPR18, GPR183, GPRIN3, GPX7, GRAMD1A, GRAMD4, GRK6, GSN, GTF2F1, GTF3C4, GYPC, H2AC25, H2BC5, HBEGF, HCK, HDAC7, HERC5, HERC6, HERPUD1, HEXIM1, HHEX, HIP1R, HIVEP1, HIVEP2, HIVEP3, HK1, HM13, HNRNPUL1, HOPX, HPCAL1, HPS5, HSH2D, HSPH1, HUWE1, HVCN1, HYAL2, ICAM1, ID3, IDH2, IER2, IER3, IER5L, IFI27, IFI27L2, IFI44, IFI44L, IFI6, IFIH1, IFIT1, IFIT2, IFIT3, IFIT5, IFITM1, IFITM3, IFRD1, IGSF6, IKBKB, IKBKE, IKZF1, IKZF2, IL10RA, IL16, IL17RA, IL1A, IL1RAP, IL1RN, IL27RA, IL2RG, IL6, IL6ST, INPP5B, INPP5F, INSIG1, INTS6, IPCEF1, IQSEC1, IRAG2, IRAK2, IRAK3, IRF1, IRF2BP2, IRF4, IRF5, IRF7, IRF8, IRF9, ISG15, ISG20, ITGA4, ITGB1, ITGB7, ITM2C, ITPK1, ITPR1, ITPRIP, IVNS1ABP, JAG1, JAK1, JAK2, JAK3, JARID2, JDP2, JMJD1C, JMY, JUN, JUNB, JUND, KCNN4, KCTD5, KDM5B, KDM6B, KIDINS220, KLF10, KLF13, KLF2, KLF6, KLHL15, KLRK1, KRT17, LAP3, LAPTM5, LAT, LCLAT1, LCP1, LCP2, LFNG, LGALS1, LGALS3BP, LGALS9, LHFPL2, LIMA1, LIMK2, LITAF, LMAN1, LMNB1, LMO2, LPAR6, LPGAT1, LPIN2, LRRFIP1, LRRK2, LTA, LTB, LY86, LYL1, LYN, LYSMD3, LYST, LYZ, MAFG, MAP2K3, MAP3K3, MAP3K8, MAP4K3, MAP4K4, MAPK6, MAPKAPK3, MARCKS, MAST2, MBNL1, MBNL2, MCTP1, MDM4, ME2, MEF2C, MEF2D, MEFV, MGAT4A, MGAT5, MGLL, MID1IP1, MIDN, MKNK1, MKNK2, MLLT3, MMP28, MOB2, MORC3, MOSPD1, MOV10, MS4A1, MTMR9, MTPN, MTSS1, MX1, MX2, MXD1, MXI1, MYO1C, MYO1E, MYO1F, MYO1G, N4BP1, NAB1, NAB2, NADK, NAMPT, NAPSA, NBR1, NCALD, NCF1, NCF2, NCOA2, NCOA3, NDE1, NEDD9, NEK6, NFATC2, NFATC3, NFE2L3, NFKB1, NFKB2, NFKBIA, NFKBIB, NFKBID, NFKBIE, NFKBIZ, NINJ1, NIPBL, NKG7, NLRP3, NMI, NOTCH1, NOTCH2, NR4A1, NRIP1, NUFIP2, ODC1, OSBP, OSBPL1A, OSBPL8, PACSIN2, PAG1, PAK6, PALM2AKAP2, PARM1, PARP10, PARP12, PARP14, PARP9, PAX5, PCOLCE, PDE12, PDE4B, PDE4D, PDGFA, PDPN, PDXK, PEA15, PEAK1, PELI1, PFKFB3, PHACTR1, PHACTR2, PHF1, PHGDH, PHIP, PHLPP1, PIK3AP1, PIK3C2A, PIK3C2B, PIK3IP1, PIK3R1, PIK3R5, PIM1, PIM3, PIP4K2A, PKIG, PLA2G7, PLAU, PLCB2, PLCG2, PLCL1, PLD4, PLEC, PLEK, PLEKHA1, PLEKHG1, PLEKHO1, PLEKHO2, PLK2, PLSCR2, PMEPA1, PML, PNP, PNPT1, PNRC1, POLB, POU2AF1, POU2F2, PPFIBP1, PPM1B, PPP1R10, PPP1R15A, PPP1R16B, PPP1R1B, PPP1R3B, PPP2R5C, PPP3CA, PPP6R3, PRDM1, PRDM2, PRDX6, PRKCD, PRKCH, PRSS2, PSAP, PSMF1, PSTPIP1, PSTPIP2, PTAFR, PTGER4, PTGS2, PTPN1, PTPN12, PTPN4, PTPN6, PYCARD, PYROXD1, QSER1, QSOX1, RAB19, RAB20, RAB32, RAB3IP, RAB8B, RABEP2, RABGEF1, RALB, RALGDS, RAP1A, RAP1GDS1, RAPGEF1, RAPGEF2, RARA, RASA2, RASAL3, RASGEF1B, RASGRP2, RBBP8, RBM15B, RBM38, RBM47, RBMS1, RCC2, REL, RELB, RETN, RGS1, RGS19, RHBDF2, RHOF, RHOH, RHOQ, RICTOR, RIGI, RIN2, RIN3, RINL, RNF114, RNF13, RNF19B, RNF41, RNPEPL1, RORA, RPS6KA3, RPS6KA5, RRAS2, RSAD2, RSBN1L, RTN4, RTP4, RUNX1T1, RUNX2, RUNX3, RXRA, S100A10, S100A11, S100A12, S100A8, S100A9, S1PR5, SAMSN1, SAR1A, SAT1, SATB1, SBF1, SCARB2, SDC4, SDCBP, SDHB, SEC16A, SEC23B, SELPLG, SEMA4A, SEMA4D, SERPINB2, SERPINB4, SERPINE1, SERTAD1, SESN2, SFMBT2, SFT2D1, SGK1, SH2B2, SH2D1A, SH2D3C, SIGLEC10, SIK2, SIRT1, SIT1, SKAP2, SKIL, SLA2, SLAMF1, SLAMF7, SLC15A3, SLC16A3, SLC25A19, SLC25A25, SLC2A1, SLC2A3, SLC2A6, SLC30A7, SLC31A2, SLC37A2, SLC38A1, SLC39A1, SLC39A8, SLC3A2, SLC43A2, SLC6A6, SLC6A9, SLC7A5, SLC9A1, SLCO3A1, SLCO4A1, SMAD3, SMAP2, SMC6, SNAI1, SNX10, SNX20, SNX8, SOAT1, SOBP, SOCS3, SP110, SP140L, SPATA6, SPATS2L, SPI1, SPIB, SPN, SPOCK2, SPRY2, SPSB1, SPTAN1, SPTBN1, SPTLC2, SQSTM1, SREBF2, SRGN, SRSF1, ST3GAL2, ST3GAL4, ST6GALNAC2, ST6GALNAC4, STAMBPL1, STARD3, STAT1, STAT2, STAT3, STAT4, STAT5A, STAT5B, STAT6, STK24, STK38L, STRBP, STX11, STX7, STXBP2, SURF4, SURF6, SV2A, SVIL, SYK, SYNE1, SYTL1, SYTL2, TAGAP, TAMALIN, TANK, TBC1D1, TBC1D2B, TBC1D9, TBL1X, TBPL1, TBX21, TBXA2R, TCF3, TCF7, TCN1, TDRD7, TEP1, TES, TESC, TEX264, TFEB, TG, TIMM23, TIMP2, TIRAP, TLE1, TLE4, TLR4, TMBIM1, TMC6, TMCC3, TMEM140, TMEM156, TMEM204, TMEM71, TNF, TNFAIP3, TNFAIP6, TNFRSF13B, TNFRSF13C, TNFRSF1A, TNFRSF21, TNFSF10, TNFSF8, TNIP1, TNIP2, TNIP3, TOB1, TOR1A, TOR3A, TPM4, TRA2B, TRAF1, TRAF2, TRAF3, TRAF3IP2, TRAF3IP3, TRAF4, TRANK1, TRAPPC10, TRAPPC9, TRAT1, TREX1, TRIB1, TRIM21, TRIM25, TRIM38, TRIM5, TRIM8, TRPS1, TSC22D2, TSPO, TTLL1, TTYH3, TUBA4A, TXNL1, TXNRD1, TYK2, UAP1, UBA7, UBAP1, UBC, UBE2B, UBE2J1, UBE2L6, UBE2S, UBR1, UBTF, UGCG, UNC119, UNC93B1, UPP1, USF2, USP12, USP15, USP18, USP20, USP25, USP36, USP6NL, UST, UTRN, VAC14, VAMP1, VASP, VAT1, VAV3, VCAN, VCPIP1, VDAC3, VEGFA, VEZF1, VIM, VPS13C, WDFY4, WDR73, WIPF1, WNK1, WSB1, WSB2, WTAP, XAF1, XRN2, YWHAQ, ZAP70, ZBP1, ZBTB10, ZBTB32, ZC3H12A, ZC3H12D, ZDHHC14, ZEB2, ZFAND2A, ZFAND6, ZFP36, ZFP36L1, ZFYVE1, ZKSCAN1, ZMIZ1, ZMIZ2, ZNF296, ZNF831, ZNFX1, ZYX

Column: 12864_2022_8562_MOESM2_ESM.xlsx-Table_S6-Unnamed_9
Genes (18): EGR1, EOMES, ETS1, IKZF2, IRF5, IRF7, IRF9, JUNB, JUND, NFKB1, NFKB2, REL, RELB, RUNX3, SPIB, STAT1, TBX21, TF

Column: 12864_2022_8562_MOESM2_ESM.xlsx-Table_S8-Unnamed_2
Genes (1020): ABCA1, ABI3, ABTB2, ACAD9, ACO1, ACOX1, ACSL1, ACSL4, ACSL5, ACTB, ACTG1, ACTG2, ACTN1, ADA, ADAM8, ADAM9, ADAMTSL4, ADGRG5, ADHFE1, ADIRF, ADM2, ADORA2A, ADORA2B, AFAP1, AGFG2, AGPAT2, AGTRAP, AHI1, AHNAK, AKAP13, AKAP5, ALAS1, ALCAM, ANTXR2, ANXA1, ANXA2, ANXA3, ANXA5, ANXA6, AOAH, AOPEP, APEX1, APLP2, AQP3, ARAF, ARAP2, ARFGAP3, ARHGAP10, ARHGAP12, ARHGDIB, ARHGEF10L, ARID3A, ARID5B, ARL11, ARL4A, ARL6IP1, ARPC5L, ARPP21, ARRDC4, ASF1B, ASNS, ASRGL1, ASS1, ASXL2, ATF3, ATG3, ATG4D, ATOX1, ATP13A2, ATP13A3, ATP1A1, ATP1B1, ATP2B1, ATP6V0A1, ATPAF2, B3GNT2, BANK1, BASP1, BATF, BATF3, BAZ1A, BAZ2B, BCAS4, BCL2, BCL2A1, BCL2L1, BCL2L11, BCL2L15, BDH2, BHLHE40, BHLHE41, BID, BIRC3, BLK, BLNK, BMP2K, BRCA2, BRI3, BTBD8, BTG2, BTG3, BTK, CAB39L, CALM1, CALR, CAMK2N1, CANX, CAPG, CAPN2, CARHSP1, CAST, CBR3, CCDC50, CCDC88A, CCL2, CCL20, CCL3, CCL4, CCL5, CCL8, CCND2, CCR4, CCR5, CCR7, CCR9, CD14, CD180, CD19, CD2, CD200R1L, CD22, CD27, CD274, CD2AP, CD300A, CD302, CD320, CD37, CD38, CD3E, CD4, CD40, CD44, CD5, CD52, CD55, CD6, CD63, CD68, CD69, CD7, CD72, CD74, CD79A, CD79B, CD81, CD82, CD83, CD84, CD8A, CD8B, CD9, CD96, CD99, CDC25B, CDC42EP2, CDC42EP3, CDCA5, CDH20, CDIP1, CDKN1A, CDKN1C, CEBPB, CEBPD, CENPF, CENPM, CENPU, CEP290, CEP83, CERS4, CFD, CHAC1, CHCHD10, CHD3, CHST2, CISH, CITED2, CKB, CKS2, CLIC4, CMC1, CMTM3, CMTM7, CMTM8, CNDP2, CNPY3, COL5A1, CORO1C, COTL1, COX7A1, CR2, CRADD, CREB3L1, CRELD2, CRIM1, CRIP1, CRTAM, CRYBB1, CSF1, CSF3, CSGALNACT1, CSRNP1, CST3, CSTB, CTLA4, CTNNAL1, CTSB, CTSC, CTSD, CTSH, CTSS, CTSW, CTSZ, CXCL10, CXCL16, CXCL2, CXCL3, CXCL5, CXCL8, CXCR3, CXCR5, CXCR6, CXXC5, CYB561A3, CYB5R1, CYBA, CYBB, CYFIP1, CYP51A1, CYSTM1, CYTH4, DAAM1, DAPK1, DAPL1, DAPP1, DDIT3, DDIT4, DENND4A, DENND5A, DERL3, DHRS3, DHRS7, DHX58, DNAAF4, DNAJB1, DNAJB9, DNAJC10, DNAJC12, DNASE2, DNLZ, DOK2, DPCD, DPP4, DRAM1, DSTN, DTNBP1, DTX1, DUSP1, DUSP2, DUSP4, DUSP5, DUT, DYNC2I1, EAF2, EBI3, ECE1, ECM1, EEA1, EFHD2, EGLN3, EGR1, EHBP1, EHBP1L1, EHD3, EHD4, EIF2AK2, ELL2, ELL3, EMILIN2, EMP3, ENGASE, ENPP1, EPAS1, EPB41, EPSTI1, ERP29, EVA1B, EVI2A, EVI2B, EZH2, FABP3, FABP5, FADS3, FAIM, FAM107B, FAM111B, FAM162A, FAM78A, FCER1G, FCER2, FCGR2B, FCGR3A, FCRLA, FDFT1, FDPS, FGD2, FGL2, FGR, FHL1, FHL2, FHL3, FIG4, FKBP5, FLNA, FLT1, FLT3LG, FMNL3, FNDC3B, FOS, FOSL2, FST, FTH1, FTL, FURIN, FXYD4, FXYD6, FYB1, GABARAPL1, GADD45A, GADD45B, GADD45G, GALNT1, GALNT3, GARS1, GAS6, GATA3, GBP2, GBP4, GCH1, GCLC, GCNT1, GCNT2, GCNT4, GFI1, GGT5, GGTA1, GIMAP4, GIMAP7, GLB1, GLIPR1, GLIPR2, GLUL, GNAO1, GNE, GNG11, GNG2, GNLY, GNPDA1, GNPTAB, GNS, GOLGB1, GPM6A, GPR146, GPR171, GPR18, GPR183, GPX1, GPX4, GRAMD1A, GRAP, GRB2, GRHPR, GRN, GSN, GSTP1, GUCY1B1, GYG1, H2AC25, H2AC6, H2AZ1, H2BC15, H2BC18, H2BC5, H3-3B, HBB, HBEGF, HCK, HCST, HERC5, HERPUD1, HEXIM1, HHEX, HIF1A, HIVEP3, HK1, HLTF, HMCES, HMGB2, HMGCR, HMGCS1, HOPX, HPCAL1, HPRT1, HSP90AB1, HSP90B1, HSPA1A, HSPA2, HSPA5, HSPA8, HSPB1, HVCN1, HYAL2, ICAM1, ICOS, ID2, ID3, IDI1, IDO1, IER2, IER3, IER5L, IFI27, IFI30, IFI44, IFI44L, IFI6, IFIH1, IFIT1, IFIT2, IFIT3, IFITM10, IFITM3, IFNGR1, IFRD2, IFT54, IGF2R, IGFBP4, IKBKE, IKZF2, IL10, IL18BP, IL18R1, IL18RAP, IL1B, IL1RN, IL21R, IL2RA, IL2RB, IL4R, IL6, IL6R, IL6ST, IL7R, INPP4B, INPP5B, INSIG1, IQGAP2, IQSEC1, IRAK2, IRAK3, IRF1, IRF4, IRF5, IRF8, ISG15, ISG20, ITGA1, ITGA4, ITGA6, ITGAL, ITGB1, ITGB3, ITGB7, ITM2C, IVNS1ABP, JAG1, JAK2, JAML, JCHAIN, JDP2, JUN, JUNB, JUND, KCNN4, KDM6B, KIAA0040, KIF20B, KIF22, KLF10, KLF2, KLF3, KLF6, KRT17, L2HGDH, LAG3, LAMP1, LAPTM4B, LAT2, LBH, LCK, LCORL, LCP1, LEF1, LFNG, LGALS1, LGALS3, LGALS9, LGALSL, LGMN, LHFPL2, LIMA1, LIMS1, LITAF, LMNB1, LMO2, LPAR6, LPCAT1, LPIN2, LPXN, LRRK2, LSP1, LTB, LY75, LY86, LYN, LYSMD2, MACF1, MANF, MAP1A, MAP3K8, MAP4K3, MAP4K4, MAPKAPK3, MARCKS, MARCKSL1, MAST2, MAST4, MATK, MCTP1, MDFIC, MDK, MEF2C, MEFV, METRNL, MGLL, MGST1, MID1IP1, MINDY3, MKI67, MPIG6B, MPP7, MRPL39, MS4A1, MS4A8, MSMO1, MSRB1, MT1E, MT2A, MTPN, MTSS1, MX1, MX2, MXD1, MXI1, MYB, MYC, MYL9, MYO1E, MYO1F, MZB1, NAAA, NAB1, NAGLU, NAPSA, NCALD, NCAPD2, NCF1, NCF4, NCOA4, NCOA7, NCR3, NDFIP2, NEDD4, NEK6, NFE2L2, NFE2L3, NFKB1, NFKBIA, NFKBID, NFKBIZ, NIBAN1, NINJ1, NKG7, NLRP3, NME2, NOCT, NOLC1, NPM1, NPM3, NR3C1, NR4A1, NR4A2, NREP, NRIP1, NSG1, NT5C, NT5DC2, NUCB2, NUCLEOLIN, NUDT4, NUPR1, OAT, OPTN, OSBPL1A, OSBPL8, OSM, PACSIN2, PAK6, PALM2AKAP2, PARM1, PARP1, PARP14, PAX5, PDCD1, PDCD4, PDE4D, PDE7B, PDGFA, PDIA4, PDK1, PDLIM1, PDXK, PEA15, PEBP1, PECAM1, PELI1, PFKFB3, PFN1, PGM3, PHACTR1, PHACTR2, PHF11, PHGDH, PICALM, PIK3AP1, PIK3R1, PIM1, PIM3, PKIB, PKIG, PLA2G7, PLAAT3, PLAU, PLAUR, PLCG2, PLCL1, PLCL2, PLD4, PLEC, PLEK, PLEKHF2, PLEKHO1, PLEKHO2, PLIN2, PLIN3, PLP2, PLSCR2, PNP, POLA2, POLD1, POLD2, POLR1G, POU2AF1, PPA1, PPFIBP1, PPIF, PPP1R12B, PPP1R15A, PPP1R16B, PPP1R1B, PRAG1, PRDM1, PRDX1, PRDX5, PRF1, PRKAR2B, PSAP, PSAT1, PSPH, PSTPIP1, PSTPIP2, PTGDR2, PTGER4, PTGS2, PTH1R, PTMS, PTPN12, PTPN6, PTPRCAP, PTPRE, PTPRF, PTTG1, PTX3, PVR, PVRIG, PXDC1, PYCARD, PYCR1, QPCT, RAB19, RAB3IP, RAB9A, RABGEF1, RAC2, RALB, RANBP1, RAP2B, RAPGEF1, RAPGEF2, RASD1, RASGEF1B, RASGRP2, RASL11A, RBM38, RBM47, RCAN1, RCAN3, REL, RESF1, RETN, RGCC, RGS1, RGS10, RGS18, RGS20, RGS3, RHBDF2, RHEX, RHOBTB1, RHOH, RHOQ, RIDA, RIGI, RILPL2, RIN2, RIN3, RNASE6, RNASET2, RNF13, RNF144B, RNF19A, RORA, RPL10, RPLP0, RPS12, RPS6, RPS6KA5, RRBP1, RSAD2, RSL1D1, RSPRY1, RSU1, RTN3, RTN4, RUBCNL, RUNX1, RUNX3, RYBP, S100A10, S100A11, S100A12, S100A13, S100A4, S100A8, S100A9, S1PR5, SAA2, SAMHD1, SAMSN1, SAT1, SCML4, SCPEP1, SDC4, SDCBP, SDF2L1, SEC11C, SEC24D, SELL, SELPLG, SEMA4A, SEPTIN11, SERP1, SERPINB1, SERPINB2, SERPINB6, SERPINE1, SERPINE2, SERPINI1, SESN1, SESN2, SGK1, SGO2, SH2B2, SH2D1A, SH3BGRL, SHISA5, SIRAL2, SIRPA, SIT1, SKAP1, SLA, SLAMF1, SLAMF7, SLC11A1, SLC11A2, SLC12A2, SLC1A5, SLC25A19, SLC25A24, SLC2A3, SLC31A2, SLC37A3, SLC39A10, SLC3A2, SLC43A2, SLC4A4, SLC6A6, SLC7A5, SLC9A1, SLCO4A1, SLK, SMAGP, SMAP2, SMC2, SMC4, SMC6, SMIM3, SMPDL3A, SNX10, SNX18, SNX29, SNX8, SNX9, SOAT1, SOBP, SOCS3, SOD2, SORL1, SOX4, SP110, SPATS2L, SPI1, SPIB, SPN, SPOCK2, SPON2, SPTLC2, SPTSSA, SQLE, SQSTM1, SRGN, SSBP3, ST3GAL4, ST3GAL5, ST6GALNAC2, ST6GALNAC4, STAT4, STK17A, STMN1, STN1, STX11, STX2, STX7, SURF6, SVIL, SWAP70, SYK, SYNE2, SYNGR2, SYTL2, SYTL3, TAC3, TAF4B, TAGAP, TAMALIN, TARS1, TBC1D1, TBC1D2B, TBC1D4, TBC1D7, TBX21, TBXA2R, TCF4, TCF7, TCIRG1, TCN2, TESC, TEX264, TFEB, TGM2, TGM3, THBS1, TIMP2, TIPARP, TKT, TLR2, TMEM243, TMSB10, TMSB4X, TNF, TNFAIP3, TNFRSF10D, TNFRSF13B, TNFRSF13C, TNFRSF18, TNFRSF1A, TNFRSF1B, TNFRSF21, TNFRSF25, TNFRSF4, TNFSF10, TNFSF14, TNFSF8, TNIP1, TNIP2, TNIP3, TOB1, TOR3A, TOX, TOX2, TPI1, TPM4, TPX2, TRAF1, TRAF4, TRANK1, TRAT1, TREM2, TREML2, TRIB1, TRIB2, TRIM34, TRIM8, TRIP10, TSPAN13, TSPAN4, TSPAN5, TSPO, TSR1, TTC21B, TUBA1A, TUBA1B, TUBA4A, TUBB, TUBB1, TUBB4B, TUT4, TXK, TXN, TXNDC5, TXNIP, TXNRD1, TYROBP, UAP1, UBALD2, UBD, UBE2C, UCHL1, UGCG, UNC119, USP18, UTRN, VAMP1, VASP, VAV3, VEGFA, VEGFB, VEGFC, VIM, VIPR2, VMP1, VPREB3, VRK1, VSIR, VSTM2L, WARS1, WDFY4, WDR73, WDR77, WNK1, YBX3, YWHAQ, ZBTB32, ZBTB38, ZC3H12A, ZC3H12D, ZDHHC14, ZEB2, ZFAND2A, ZFP36, ZFP36L1, ZFP36L2, ZMIZ1, ZNF106, ZNF296, ZNF462, ZNF608, ZNRF1, ZSWIM6, ZYX
